Source: Rummagene, which extracts columns of genes from supplementary tables. Genes are given as human symbols even where the study used another organism, and not in the table's order.

Genes (1375): A2M, ABCC4, ACKR1, ACKR2, ACKR3, ACKR4, ACO1, ACTA1, ACTG1, ACVR1B, ACVR1C, ACVR2A, ACVR2B, ACVRL1, ADA2, ADAR, ADCYAP1R1, ADIPOQ, ADIPOR1, ADIPOR2, ADM, ADM2, ADRB1, ADRB2, ADRM1, AEN, AGER, AGRP, AGT, AGTR1, AGTR2, AHNAK, AIMP1, AKT1, AKT2, AKT3, ALB, AMBN, AMELX, AMH, AMHR2, ANGPT1, ANGPT4, ANGPTL1, ANGPTL2, ANGPTL3, ANGPTL4, ANGPTL5, ANGPTL6, ANGPTL7, ANOS1, ANXA6, AP3B1, APLN, APLNR, APOBEC3A, APOBEC3C, APOBEC3F, APOBEC3G, APOBEC3H, APOD, APOH, APOM, AQP9, AR, ARAF, AREG, ARG2, ARRB1, ARTN, AVP, AVPR1A, AVPR1B, AVPR2, AZGP1, AZU1, B2M, BACH2, BCL10, BCL3, BDNF, BECN1, BID, BIRC5, BLNK, BMP1, BMP10, BMP15, BMP2, BMP3, BMP4, BMP5, BMP6, BMP7, BMP8A, BMP8B, BMPR1A, BMPR1B, BMPR2, BPHL, BPI, BPIFA1, BPIFA2, BPIFA3, BPIFB1, BPIFB2, BPIFB3, BPIFB4, BPIFB6, BPIFC, BRAF, BRD8, BST2, BTC, BTK, C3, C3AR1, C5, C5AR1, C5AR2, C8G, CACYBP, CALCA, CALCB, CALCR, CALCRL, CALR, CAMP, CANX, CARD11, CASP3, CAT, CBL, CBLB, CBLC, CCK, CCL1, CCL11, CCL13, CCL14, CCL15, CCL16, CCL17, CCL18, CCL19, CCL2, CCL20, CCL21, CCL22, CCL23, CCL24, CCL25, CCL26, CCL27, CCL28, CCL3, CCL3L1, CCL3L3, CCL4, CCL4L1, CCL4L2, CCL5, CCL7, CCL8, CCN1, CCN2, CCN3, CCR1, CCR10, CCR3, CCR4, CCR5, CCR6, CCR7, CCR8, CCR9, CCRL2, CD14, CD19, CD1A, CD1B, CD1C, CD1D, CD1E, CD209, CD22, CD244, CD247, CD28, CD320, CD3D, CD3E, CD3G, CD4, CD40, CD40LG, CD48, CD70, CD72, CD74, CD79A, CD79B, CD81, CD86, CD8A, CD8B, CDC42, CDH1, CDK4, CDNF, CELA1, CER1, CETP, CGA, CGB1, CGB2, CGB3, CGB5, CGB7, CGB8, CHGA, CHGB, CHIT1, CHP1, CHP2, CHUK, CIITA, CKLF, CLCF1, CLDN4, CLEC11A, CLEC4M, CMA1, CMKLR1, CMTM1, CMTM2, CMTM3, CMTM4, CMTM5, CMTM6, CMTM7, CMTM8, CNTF, CNTFR, COLEC10, COLEC12, CORT, CR2, CRABP1, CRABP2, CREB1, CRH, CRHR1, CRHR2, CRIM1, CRIPTO, CRIPTO3, CRLF1, CRLF2, CRLF3, CRP, CSF1, CSF1R, CSF2, CSF2RA, CSF2RB, CSF3, CSF3R, CSH1, CSH2, CSHL1, CSK, CSPG5, CSRP1, CST4, CTF1, CTLA4, CTSB, CTSE, CTSG, CTSL, CTSS, CX3CL1, CX3CR1, CXCL1, CXCL10, CXCL11, CXCL12, CXCL13, CXCL14, CXCL16, CXCL17, CXCL2, CXCL3, CXCL5, CXCL6, CXCL8, CXCL9, CXCR1, CXCR2, CXCR3, CXCR4, CXCR5, CXCR6, CYBB, CYLD, CYSLTR1, CYSLTR2, DAXX, DCD, DCK, DDX17, DEFA1, DEFA1B, DEFA3, DEFA4, DEFA5, DEFA6, DEFB1, DEFB103A, DEFB103B, DEFB104A, DEFB104B, DEFB105A, DEFB105B, DEFB106A, DEFB106B, DEFB107A, DEFB107B, DEFB108B, DEFB110, DEFB112, DEFB113, DEFB114, DEFB115, DEFB116, DEFB118, DEFB119, DEFB121, DEFB123, DEFB124, DEFB125, DEFB126, DEFB127, DEFB128, DEFB129, DEFB130A, DEFB130B, DEFB131A, DEFB131B, DEFB132, DEFB134, DEFB135, DEFB136, DEFB4A, DEFB4B, DES, DHX58, DKK1, DLL4, DMBT1, DUOX1, DUOX2, EBI3, ECD, ECPAS, EDN1, EDN2, EDN3, EDNRA, EDNRB, EED, EGF, EGFR, EIF2AK2, ELANE, ELAVL1, ELN, ENDOU, ENG, EPGN, EPO, EPOR, EPPIN, ERAP1, ERAP2, EREG, ESM1, ESR1, ESR2, ESRRA, ESRRB, ESRRG, F2R, F2RL1, FABP12, FABP2, FABP3, FABP4, FABP5, FABP6, FABP7, FABP9, FAM3B, FAM3C, FAM3D, FAS, FASLG, FCER1G, FCGR2B, FCGR3A, FCGR3B, FCGRT, FCN2, FGA, FGF1, FGF10, FGF11, FGF12, FGF13, FGF14, FGF16, FGF17, FGF18, FGF19, FGF2, FGF20, FGF21, FGF22, FGF23, FGF3, FGF4, FGF5, FGF6, FGF7, FGF8, FGF9, FGFR1, FGFR2, FGFR3, FGFR4, FGFRL1, FGR, FIGNL2, FLT1, FLT3, FLT3LG, FLT4, FOS, FPR1, FPR2, FSHB, FSHR, FURIN, FYN, GAL, GALP, GALR2, GALR3, GAST, GBP2, GCG, GCGR, GDF1, GDF10, GDF11, GDF15, GDF2, GDF3, GDF5, GDF6, GDF7, GDF9, GDNF, GFAP, GH1, GH2, GHR, GHRH, GHRHR, GHRL, GHSR, GIP, GIPR, GKN1, GLP1R, GLP2R, GMFB, GMFG, GNAI1, GNLY, GNRH1, GNRH2, GNRHR, GPER1, GPHA2, GPHB5, GPI, GPR17, GPR32, GPR33, GRAP2, GRB2, GREM1, GREM2, GRK2, GRN, GRP, GSK3B, GUCA2A, GZMB, HAMP, HBEGF, HCK, HCST, HDAC1, HDGF, HDGFL3, HFE, HGF, HJV, HLA-A, HLA-B, HLA-C, HLA-DMA, HLA-DMB, HLA-DOA, HLA-DOB, HLA-DPA1, HLA-DPB1, HLA-DQA1, HLA-DQA2, HLA-DQB1, HLA-DRA, HLA-DRB1, HLA-DRB3, HLA-DRB4, HLA-DRB5, HLA-E, HLA-F, HLA-G, HMGB1, HMOX1, HNF4A, HNF4G, HRAS, HRG, HSP90AA1, HSP90AB1, HSPA1A, HSPA1B, HSPA1L, HSPA2, HSPA4, HSPA5, HSPA6, HSPA8, HTN1, HTN3, HTR1A, HTR3A, HTR3B, HTR3C, HTR3D, HTR3E, IAPP, ICAM1, ICAM2, ICOS, IDO1, IFI30, IFIH1, IFITM1, IFNA1, IFNA10, IFNA13, IFNA14, IFNA16, IFNA17, IFNA2, IFNA21, IFNA4, IFNA5, IFNA6, IFNA7, IFNA8, IFNAR1, IFNAR2, IFNB1, IFNE, IFNG, IFNGR1, IFNGR2, IFNK, IFNL1, IFNL2, IFNL3, IFNLR1, IFNW1, IGF1, IGF1R, IGF2, IGF2R, IGH, IGK, IGL, IKBKB, IKBKE, IKBKG, IL10, IL10RA, IL10RB, IL11, IL11RA, IL12A, IL12B, IL12RB1, IL12RB2, IL13, IL13RA1, IL13RA2, IL15, IL15RA, IL16, IL17A, IL17B, IL17C, IL17D, IL17F, IL17RA, IL17RB, IL17RC, IL17RD, IL17RE, IL18, IL18R1, IL18RAP, IL19, IL1A, IL1B, IL1R1, IL1R2, IL1RAP, IL1RN, IL2, IL20, IL20RA, IL20RB, IL21, IL21R, IL22, IL22RA1, IL22RA2, IL23A, IL23R, IL24, IL25, IL26, IL27, IL27RA, IL2RA, IL2RB, IL2RG, IL3, IL31, IL31RA, IL32, IL33, IL33R, IL34, IL36A, IL36B, IL36G, IL36R, IL36RN, IL37, IL38, IL3RA, IL4, IL4R, IL5, IL5RA, IL6, IL6R, IL6ST, IL7, IL7R, IL9, IL9R, ILK, INHA, INHBA, INHBB, INHBC, INHBE, INPP5D, INS, INS-IGF2, INSL3, INSL4, INSL5, INSL6, INSR, IREB2, IRF1, IRF3, IRF5, IRF7, IRF9, ISG15, ISG20, ISG20L2, ITGAL, ITGAV, ITGB2, ITK, JAG1, JAG2, JAK1, JAK2, JUN, JUND, KCNH2, KDR, KIR2DL1, KIR2DL2, KIR2DL3, KIR2DL4, KIR2DL5A, KIR2DS1, KIR2DS3, KIR2DS4, KIR2DS5, KIR3DL1, KIR3DL2, KIR3DL3, KITLG, KL, KLKB1, KLRC1, KLRC2, KLRC3, KLRC4, KLRD1, KLRK1, KNG1, KRAS, LACRT, LALBA, LANCL1, LAT, LBP, LCK, LCN1, LCN10, LCN12, LCN15, LCN2, LCN6, LCN8, LCN9, LCNL1, LCP2, LEAP2, LECT2, LEFTY1, LEFTY2, LEP, LEPR, LGMN, LGR4, LGR5, LGR6, LHB, LHCGR, LIF, LIFR, LILRB3, LIMS1, LMBR1, LMBR1L, LOC102723407, LOC102724971, LPA, LRP1, LRSAM1, LTA, LTB, LTB4R, LTB4R2, LTBP1, LTBP2, LTBP3, LTBP4, LTBR, LTF, LYN, LYZ, MALT1, MANF, MAP2K1, MAP2K2, MAP3K14, MAP3K8, MAPK1, MAPK14, MAPK3, MAPK8, MAPT, MARCO, MASP1, MASP2, MAVS, MBL2, MC1R, MC2R, MC3R, MC4R, MCHR1, MCHR2, MDK, MET, MIA, MICA, MICB, MIF, MLN, MLNR, MMP12, MMP9, MPL, MPO, MR1, MSR1, MSTN, MTNR1A, MTNR1B, MUC4, MUC5AC, MX1, MX2, MYDGF, NAMPT, NCK1, NCK2, NCOR2, NCR1, NCR2, NCR3, NDP, NDRG1, NEDD4, NENF, NEO1, NFAT5, NFATC1, NFATC2, NFATC3, NFATC4, NFKB1, NFKBIA, NFKBIB, NFKBIE, NFKBIZ, NFYA, NFYB, NFYC, NGF, NGFR, NLRX1, NMB, NMBR, NOD1, NOD2, NODAL, NOS1, NOS2, NOX1, NOX3, NOX4, NOX5, NPFF, NPPA, NPPB, NPPC, NPR1, NPR3, NPY, NR0B1, NR0B2, NR1D1, NR1D2, NR1H2, NR1H3, NR1H4, NR1I2, NR1I3, NR2C1, NR2C2, NR2E1, NR2E3, NR2F1, NR2F2, NR2F6, NR3C1, NR3C2, NR4A1, NR4A2, NR4A3, NR5A1, NR5A2, NR6A1, NRAS, NRG1, NRG2, NRG3, NRG4, NRP1, NRP2, NRTN, NTF3, NTF4, NTS, NUDT6, OAS1, OASL, OBP2A, OBP2B, OGFR, OGN, OLR1, OPRD1, OPRK1, OPRL1, OPRM1, ORM1, ORM2, OSGIN1, OSM, OSMR, OSTN, OXT, OXTR, PAEP, PAK1, PAK2, PAK3, PAK4, PAK5, PAK6, PCSK1, PCSK2, PDCD1, PDF, PDGFA, PDGFB, PDGFC, PDGFD, PDGFRA, PDGFRB, PDGFRL, PDIA2, PDIA3, PDK1, PDYN, PENK, PF4, PF4V1, PGC, PGF, PGLYRP1, PGLYRP2, PGLYRP3, PGLYRP4, PGR, PGRMC2, PI15, PI3, PIK3CA, PIK3CB, PIK3CD, PIK3CG, PIK3R1, PIK3R2, PIK3R3, PIK3R5, PLA2G2A, PLAAT4, PLAU, PLAUR, PLCG1, PLCG2, PLSCR1, PLTP, PLXNA1, PLXNA2, PLXNA3, PLXNA4, PLXNB1, PLXNB2, PLXNB3, PLXNC1, PLXND1, PMCH, PML, PMP2, PNOC, POMC, PPARA, PPARD, PPARG, PPBP, PPIA, PPP3CA, PPP3CB, PPP3CC, PPP3R1, PPP3R2, PPP4C, PPY, PRDX1, PRDX2, PRF1, PRKCA, PRKCB, PRKCG, PRKCQ, PRL, PRLH, PRLHR, PRLR, PROC, PROCR, PROK1, PROK2, PRTN3, PSMB8, PSMC1, PSMC2, PSMC3, PSMC4, PSMC5, PSMC6, PSMD1, PSMD10, PSMD11, PSMD13, PSMD14, PSMD2, PSMD3, PSMD4, PSMD5, PSMD6, PSMD7, PSMD8, PSME1, PSME2, PSME3, PSPN, PTAFR, PTGDR, PTGDR2, PTGDS, PTGER1, PTGER2, PTGER3, PTGER4, PTGFR, PTGS2, PTH, PTH1R, PTH2, PTH2R, PTHLH, PTK2, PTK2B, PTN, PTPN11, PTPN6, PTPRC, PTX3, PYY, QRFP, R3HDML, RABEP1, RABEP2, RAC1, RAC2, RAC3, RAET1E, RAET1G, RAET1L, RAF1, RARA, RARB, RARG, RASGRP1, RASGRP3, RBP1, RBP2, RBP4, RBP5, RBP7, REG1A, REG3G, RELA, RELB, RETN, RETNLB, RFX5, RFXANK, RFXAP, RHOA, RIGI, RLN1, RLN2, RLN3, RNASE2, RNASE3, RNASE7, RNASEL, ROBO1, ROBO2, ROBO3, RORA, RORB, RORC, RSAD2, RXFP1, RXFP2, RXFP3, RXRA, RXRB, RXRG, S100A1, S100A10, S100A11, S100A12, S100A13, S100A14, S100A16, S100A2, S100A3, S100A5, S100A6, S100A7, S100A7A, S100A8, S100A9, S100B, S100G, S100P, S100Z, S1PR1, S1PR2, SAA1, SAA2, SBDS, SCG2, SCGB3A1, SCT, SCTR, SDC1, SDC2, SDC3, SDC4, SECTM1, SEM1, SEMA3A, SEMA3B, SEMA3C, SEMA3D, SEMA3E, SEMA3F, SEMA3G, SEMA4A, SEMA4B, SEMA4C, SEMA4D, SEMA4F, SEMA4G, SEMA5A, SEMA5B, SEMA6A, SEMA6B, SEMA6C, SEMA6D, SEMA7A, SEMG1, SEMG2, SEPTIN7, SERPINA3, SERPIND1, SFTPA1, SFTPA2, SFTPD, SH2D1A, SH2D1B, SH3BP2, SHC1, SHC2, SHC3, SHC4, SKIC2, SLC10A2, SLC11A1, SLC22A17, SLC29A3, SLC40A1, SLIT1, SLIT2, SLPI, SLURP1, SOCS1, SOCS3, SOD1, SORT1, SOS1, SOS2, SP1, SPAG11A, SPAG11B, SPINK5, SPP1, SRC, SST, SSTR1, SSTR2, SSTR5, STAB2, STAT1, STAT3, STC1, STC2, STING1, SYK, SYTL1, TAC1, TACR1, TAFA1, TAFA2, TAFA3, TAFA4, TAFA5, TANK, TAP1, TAP2, TAPBP, TAPBPL, TBK1, TCF7L2, TCHHL1, TEC, TEK, TFR2, TFRC, TG, TGFA, TGFB1, TGFB2, TGFB3, TGFBR1, TGFBR2, TGFBR3, THBS1, THPO, THRA, THRB, TIE1, TINAGL1, TK2, TKFC, TLR1, TLR2, TLR3, TLR4, TLR7, TLR8, TMPRSS6, TMSB10, TMSB15A, TMSB15B, TMSB4X, TMSB4Y, TNC, TNF, TNFAIP3, TNFRSF10A, TNFRSF10B, TNFRSF10C, TNFRSF10D, TNFRSF11A, TNFRSF11B, TNFRSF12A, TNFRSF13B, TNFRSF13C, TNFRSF14, TNFRSF17, TNFRSF18, TNFRSF19, TNFRSF1A, TNFRSF1B, TNFRSF21, TNFRSF25, TNFRSF4, TNFRSF6B, TNFRSF8, TNFRSF9, TNFSF10, TNFSF11, TNFSF12, TNFSF13, TNFSF13B, TNFSF14, TNFSF15, TNFSF18, TNFSF4, TNFSF8, TNFSF9, TOR2A, TPM2, TPT1, TRAF3, TRH, TRHR, TRIM22, TRIM27, TRIM5, TRPC4AP, TSHB, TSHR, TSLP, TUBB3, TXK, TXLNA, TYK2, TYMP, TYROBP, UBR1, UBXN1, UCN, UCN2, UCN3, ULBP1, ULBP2, ULBP3, UMODL1, UNC93B1, UTS2, UTS2B, VAV1, VAV2, VAV3, VCAM1, VDR, VEGFA, VEGFB, VEGFC, VEGFD, VGF, VIM, VIP, VIPR1, VIPR2, VTN, WFDC2, WFIKKN1, WNT5A, XCL1, XCL2, XCR1, ZAP70, ZC3HAV1, ZC3HAV1L, ZYX
Column: 41598_2024_68788_MOESM3_ESM.xlsx-Sheet1-Symbol

Paper: PMC11294334
